Paper: PMC7236473
Source: Rummagene, which extracts columns of genes from supplementary tables. Genes are given as human symbols even where the study used another organism, and not in the table's order.

Column: 13075_2020_Article_2202.nxml--Gene
Caption: SHBG concentration were extracted from a large GWAS dataset [34], which included 28,837 individuals (**1**)  Characteristics of SNPs for circulating SHBG concentration from GWAS meta-analysisβ (SE)PRMT6GCKRBAIAP2L1ZBTB10JMJD1CSLCO1B1NR2F2ZNF652SHBGTP53TDGF3
Genes (11): BAIAP2L1 CRIPTO3 GCKR JMJD1C NR2F2 PRMT6 SHBG SLCO1B1 TP53 ZBTB10 ZNF652
